Paper: PMC2481415
Gene lists read by software from the paper's tables and supplementary files (Rummagene). Names were converted to human gene symbols, whatever the organism studied; row order is not kept.

Column: gb-2008-9-6-229.nxml--Name
Caption: first family member to be identified and characterized was the apolipoprotein B editing complex **1**  Human AID/APOBEC paralogsAIDAPOBEC1APOBEC2APOBEC3AAPOBEC3BAPOBEC3CAPOBEC3DEAPOBEC3FAPOBEC3GAPOBEC3HLOC196469*APOBEC4
Genes (11): APOBEC3C, APOBEC3H, APOBEC4, AICDA, APOBEC3A, APOBEC3B, APOBEC3D, APOBEC2, APOBEC3G, APOBEC3F, APOBEC1
